Paper: PMC7884045
Source: Rummagene, which extracts columns of genes from supplementary tables. Genes are given as human symbols even where the study used another organism, and not in the table's order.

Column: ACEL-20-e13293-s001.docx-1-Gene
Caption: top 30 CpGs captured by each of the models separately are shown in Tables **S3–S5**  Supplementary Material  Click here for additional data file
Genes (18): AGO2, AOAH, CREG1, DNHD1, EIF2S2, EPHA8, FOXA1, GPLD1, KLHDC4, NELFB, NHEJ1, OPCML, PAPSS2, PPP1CA, PRDM15, PRR7, SAYSD1, USP35

Column: ACEL-20-e13293-s001.docx-2-Gene; ACEL-20-e13293-s001.docx-2-CHR; ACEL-20-e13293-s001.docx-3-Gene
Caption: top 30 CpGs captured by each of the models separately are shown in Tables **S3–S5**  Supplementary Material  Click here for additional data file
Genes (25): AGTRAP, ANKRD42, CCDC102B, CTC1, CYP1A1, DPYSL2, EHMT2, FASN, FBXW10, FGF12, GNG13, LZTS1, MAU2, MMP25, MRPS18B, NSRP1, PCNX3, POC1A, RAB40C, RETREG3, TMUB2, UQCRC2, VPS50, XPO1, ZMYM1

Column: ACEL-20-e13293-s001.docx-4-Genes
Caption: top 30 CpGs captured by each of the models separately are shown in Tables **S3–S5**  Supplementary Material  Click here for additional data file
Genes (10): AGO2, GABBR1, GALK2, GTF2H4, HDAC4, PHKG1, PRDM15, PTCHD4, SMC1B, TFCP2

Column: ACEL-20-e13293-s003.xlsx-Sheet1-Gene
Caption: 1e‐04 (Table S2). From LSADT, 9 CpGs were replicated which are shown in Table **S8**  Table S8  Click here for additional data file
Genes (6): DPYSL2, EPHA8, GPLD1, NHEJ1, PRDM15, SLC1A3
